Paper: PMC13734937
Gene lists read by software from the paper's tables and supplementary files (Rummagene). Names were converted to human gene symbols, whatever the organism studied; row order is not kept.

Column: v1.xml-Table_1-TRP_subfamily
Genes (11): MCOLN3, PKD2L1, TRPA1, TRPC3, TRPC7, TRPM2, TRPM4, TRPM7, TRPM8, TRPV1, TRPV4
